Paper: PMC4677681
Gene lists read by software from the paper's tables and supplementary files (Rummagene). Names were converted to human gene symbols, whatever the organism studied; row order is not kept.

Column: v1.xml-Table_1-Genes
Genes (14): ALX4 SOX10 ZNF436 TP73 HOXA11 SREBF1 LYL1 GATA5 PAX9 HLF FEV MGMT ST18 MEFV
